Paper: PMC10763118
Gene lists read by software from the paper's tables and supplementary files (Rummagene). Names were converted to human gene symbols, whatever the organism studied; row order is not kept.

Column: 40001_2023_1609_MOESM1_ESM.xlsx-Table_S4-Unnamed_1
Caption: Aggregate data used in the present study are listed in Additional file **1**  Additional file 1: Table S1. Description of genome-wide association studies and datasets included in the present study. Table S2. Statistical characteristics of instrumental variables included in the primary analysis. Table S3. Statistical characteristics of instrumental variables included in the targeted analysis. Table S4. Mendelian randomization estimates and sensitivity analyses for the effect of inflammatory biomarkers on intracranial aneurysm. Table S5. Mendelian randomization estimates and sensitivity analyses for the effect of intracranial aneurysm on inflammatory biomarkers. Table S6. Mendelian randomization estimates and sensitivity analyses for the effect of vascular endothelial growth factors and fibroblast growth factors on intracranial aneurysm. Table S7. Mendelian randomization estimates and sensitivity analyses for the effect of intracranial aneurysm on vascular endothelial growth factors and fibroblast growth factors. Table S8. Mendelian randomization estimates and sensitivity analyses for the effect of inflammatory biomarkers on intracranial aneurysm utilizing cis-association. Table S9. Mendelian randomization estimates and sensitivity analyses for the effect of vascular endothelial growth factors and fibroblast growth factors on intracranial aneurysm utilizing cis-association
Genes (22): MIF, IL10, CCL7, TNF, CLEC11A, IL5, IL17A, IL7, KITLG, CXCL10, TNFSF10, IL9, IL4, IL18, VEGFA, HGF, IL13, IL2, CCL5, CCL27, IL6, CCL2

Column: 40001_2023_1609_MOESM1_ESM.xlsx-Table_S8-Unnamed_1
Genes (10): CCL27, CCL5, IL18, CLEC11A, VEGFA, KITLG, IL4, IL17A, IL5, CCL2
